Source: Rummagene, which extracts columns of genes from supplementary tables. Genes are given as human symbols even where the study used another organism, and not in the table's order.

Genes (7): F8, F7, ATP5PF, F3, F5, F2, F9
Column: 10875_2025_Article_1934.nxml-Table_1-Family; 10875_2025_Article_1934.nxml-Table_2-Family

Paper: PMC12540517
